Paper: PMC13739379
Source: Rummagene, which extracts columns of genes from supplementary tables. Genes are given as human symbols even where the study used another organism, and not in the table's order.

Column: v1.xml-Table_2-Gene
Genes (11): ACE, C1QTNF1, CXCL12, CXCL6, GDF15, ITPA, KLKB1, LEP, LMAN2, MMP12, PCSK9
